Paper: PMC3442785
Source: Rummagene, which extracts columns of genes from supplementary tables. Genes are given as human symbols even where the study used another organism, and not in the table's order.

Column: v1.xml-Table_1-Subfamily
Genes (6): FGF1, FGF11, FGF4, FGF7, FGF8, FGF9

Column: v1.xml-Table_1-FGF
Genes (21): FGF1, FGF10, FGF11, FGF12, FGF13, FGF14, FGF16, FGF17, FGF18, FGF2, FGF20, FGF21, FGF22, FGF23, FGF3, FGF4, FGF5, FGF6, FGF7, FGF8, FGF9
